Source: Rummagene, which extracts columns of genes from supplementary tables. Genes are given as human symbols even where the study used another organism, and not in the table's order.

Genes (11): CD2, CD200R1, CD226, KIR2DS1, KLRC1, KLRK1, NCAM1, NCR3, SIGLEC9, TIGIT, TNFSF10
Column: 13402_2025_Article_1113.nxml-Table_1-Protein

Genes (21): CD200, CD274, CD34, CD48, CD58, HLA-C, HLA-E, HLA-G, ICAM1, KIT, MICA, MICB, MUC16, NECTIN2, PCNA, PTPRC, PVR, RAET1E, TNFRSF10B, ULBP1, ULBP3
Column: 13402_2025_Article_1113.nxml-Table_2-Protein

Genes (14): CD2, CD200, CD226, CD274, CD48, CFP, HLA-C, ICAM1, KLRC1, MICA, MUC16, NCR3, PCNA, PVR
Column: 13402_2025_Article_1113.nxml-Table_5-NK_Receptor

Genes (16): CD2, CD200R1, CD226, HLA-G, HSPG2, KLRC1, KLRK1, MICB, NCR3, NID1, SIGLEC9, TIGIT, TNFRSF10B, TNFSF10, ULBP1, ULBP3
Column: 13402_2025_Article_1113.nxml-Table_6-NK_cell_receptors

Genes (18): CD200, CD274, CD48, CD58, HLA-C, HLA-E, HLA-G, ICAM1, MICA, MICB, MUC16, NECTIN2, PCNA, PVR, RAET1E, TNFRSF10B, ULBP1, ULBP3
Column: 13402_2025_Article_1113.nxml-Table_7-Tumor_cellligands

Genes (11): CD2, CD200R1, CD226, KIR2DL1, KIR2DL4, KIR3DL1, KLRC1, KLRK1, NCR3, TIGIT, TNFSF10
Column: 13402_2025_Article_1113.nxml-Table_8-NK_cell_receptors

Genes (13): CD200, CD58, HLA-C, HLA-G, MICA, MUC16, NECTIN2, PCNA, PVR, RAET1E, TNFRSF10B, ULBP1, ULBP3
Column: 13402_2025_Article_1113.nxml-Table_9-Unnamed_0; 13402_2025_Article_1113.nxml-Table_12-Unnamed_0; 13402_2025_Article_1113.nxml-Table_15-Unnamed_0; 13402_2025_Article_1113.nxml-Table_19-Unnamed_0; 13402_2025_Article_1113.nxml-Table_20-Unnamed_0; and 2 more

Genes (14): CD200, CD58, HLA-C, HLA-G, MICA, MUC16, NCR3LG1, NECTIN2, PCNA, PVR, RAET1E, TNFRSF10B, ULBP1, ULBP3
Column: 13402_2025_Article_1113.nxml-Table_17-Unnamed_0

Genes (12): CD200, CD58, HLA-C, HLA-G, MICA, MUC16, NECTIN2, PCNA, PVR, TNFRSF10B, ULBP1, ULBP3
Column: 13402_2025_Article_1113.nxml-Table_24-Unnamed_0; 13402_2025_Article_1113.nxml-Table_25-Unnamed_0

Paper: PMC12698772
